Gene lists read by software from the paper's tables and supplementary files (Rummagene). Names were converted to human gene symbols, whatever the organism studied; row order is not kept.

Genes (6): USP13 USP14 USP30 USP33 USP35 USP9X
Column: bmb-54-12-592.nxml--PD_genes
Caption: prevent accumulation of misfolded α-Syn. A few studies reported DUBs targeting to the α-Syn (**Table 2**)  The functional link between DUBs and three PD-related gene productsα-SynucleinUSP9XUSP13PINK1/ParkinCornelissen T et al.USP30USP35USP33Chakraborty J et al.USP14Wang L et al.

Paper: PMC8728543
